Gene lists read by software from the paper's tables and supplementary files (Rummagene). Names were converted to human gene symbols, whatever the organism studied; row order is not kept.

Genes (33): OR4A5 DCDC1 RAD54B GRHL2 OR51B4 MAK16 WASHC5 POTEA SPIDR UNC5D SDC2 SH2D4A CPQ TRPS1 CFAP418 CWF19L2 NUCB2 NFRKB PRCP MYO7A CA1 EMC2 NXPE1 DCAF13 EIF3E USP17L7 SLC26A7 CCAR2 KIRREL3 C2CD3 UBXN2B CADM1 VIRMA
Column: 12920_2016_Article_232.nxml--Gene_symbol
Caption: and chr 11 that contain specific palindromes that are significantly altered in tumors. Table **1A**  Table of statistical significance values for Chr8 (a) and Chr11 (b). Genes with their regions, whether the gene is oncogene or brca gene with the statistical significance are shown in separate columnsSPIDREMC2CASC9RAD54BSH2D4AMAK16UBXN2BKIAA1429SLC26A7KIAA0196POTEAUNC5DCA1EIF3ECPQUSP17L7C8orf37SDC2DCAF13CCAR2LOC392232GRHL2TRPS1LOC283177NFRKBDCDC5C2CD3LOC102724301FAM86C2PKIRREL3NUCB2MYO7AMIR8068OR4A5CADM1NXPE1CWF19L2PRCPOR51B4

Paper: PMC5260791
